Paper: PMC8296888
Gene lists read by software from the paper's tables and supplementary files (Rummagene). Names were converted to human gene symbols, whatever the organism studied; row order is not kept.

Column: ijerph-18-06785.nxml--First_Level
Caption: expert advice, the assessment model was divided into three levels—A, B and C (see **Table 2**)  Weights of factors for environmental vulnerability evaluation in NECBAC2C3C4C5B2C7C8B3C10C11C12C13
Genes (8): C3 C4A SUPT20H C5 PLEKHM1 C12orf57 C2 C7
